Gene lists read by software from the paper's tables and supplementary files (Rummagene). Names were converted to human gene symbols, whatever the organism studied; row order is not kept.

Genes (11): ACADL, BNC2, CYP19A1, CYP1A1, GNA12, HERC2, PRDM7, RHPN2, SEMA7A, SLC45A2, TPCN2
Column: 1471-2350-14-62.nxml--Gene
Caption: Overall, **1**  Different phenotypes and diseases associated with radiation SNPs, identified through VARIMED-SEMA7AHERC2SLC45A2BNC2ACADLCYP1A1CYP19A1TPCN2PRDM7RHPN2GNA12

Paper: PMC3699381
